Paper: PMC9841328
Source: Rummagene, which extracts columns of genes from supplementary tables. Genes are given as human symbols even where the study used another organism, and not in the table's order.

Column: EMBJ-42-e111673-s008.xlsx-Dataset_EV3-gene_name; EMBJ-42-e111673-s008.xlsx-Dataset_EV3-ensembl_gene_id
Caption: genes whose expression was regulated by PCIF1‐mediated m6Am modification (Figs 3C and EV2A; Dataset **[Link]**)  Dataset EV3  Click here for additional data file
Genes (69): ABLIM3 ABTB2 ACSL5 ADM2 AHCYL2 ANKH ANTXR1 ARAP3 ATP8B3 BATF2 C1QL4 C6orf141 CA11 CAPN5 CDK5R2 CDKN2B CELSR1 CELSR2 COL26A1 CREB3L2 CRTC1 DOCK6 EGR1 ELFN2 EP300 FOS FOXJ2 GARIN5A GRINA GTPBP2 HSPG2 IDUA IRAK2 KDM6B LIPH LTK MFGE8 MIF4GD MST1 MT2A NR1D1 NR2F1 NRSN2 NT5E PLBD2 PPP1R13B PTPN23 RNF123 SCG2 SLC7A8 SNAI1 SNCG SOX12 SOX9 SPRED2 SPRY4 STK40 TBL1X TCF7L2 TMEM51 TMEM53 TNS1 TNS2 UBR4 ZBED3 ZBTB48 ZFP36 ZFP36L1 ZNF609
